Paper: PMC7567851
Source: Rummagene, which extracts columns of genes from supplementary tables. Genes are given as human symbols even where the study used another organism, and not in the table's order.

Column: 42003_2020_1301_MOESM4_ESM.xlsx-2b-Unnamed_0
Caption: Supplementary Data 2
Genes (8): CDH1 GATA3 KMT2C KRAS PIK3CA PIK3R1 PTEN TP53

Column: 42003_2020_1301_MOESM3_ESM.xlsx-Figure1b-Germline_mutation
Caption: Supplementary Data 1
Genes (8): ATM BRCA1 BRCA2 CHEK2 NF1 PALB2 PTEN TP53
